Paper: PMC6546993
Source: Rummagene, which extracts columns of genes from supplementary tables. Genes are given as human symbols even where the study used another organism, and not in the table's order.

Column: ol-18-01-0637.nxml--Gene
Caption: primers were synthesized by Generay Biotech Co., Ltd., and the sequences are listed in **Table I**  Primer sequences used in the present studyBMS1P17CALD1H3F3BP1IGKV10R-2MKI67SACSVCANSPANXA1β-actin
Genes (5): CALD1, MKI67, SACS, SPANXA1, VCAN
